Source: Rummagene, which extracts columns of genes from supplementary tables. Genes are given as human symbols even where the study used another organism, and not in the table's order.

Genes (210): ABHD3 ACACB ACLY ACOT4 ACOX3 ACSL1 ACSL3 ACSL4 ACSS2 ACYP2 ADH1A ADH1B ADH4 ADH6 AGL AIMP2 ALG11 ALG3 ALG6 ALG8 ALG9 AQR ARAF ASPG ATG7 ATM ATP5PD ATP5PF ATP6V0A1 ATP6V1F BMP2K BUD23 CDIPT CEPT1 CERS2 CERS6 CHPT1 CHUK CLYBL COA5 COA6 COA7 COQ7 COX15 COX18 COX5A COX5B COX7C CPT1A CTR9 CYP21A2 DAD1 DCAKD DCP1A DCPH1 DDC DDX60 DGAT1 DHCR7 DHRS2 DHRS7 DIS3 DLD DMAP1 DOLK DPP9 DUT EBP EFL1 ERAP1 ERCC2 ERMP1 FAAH FAS FCSK FES FKBP2 FKBP3 FKBP7 FMO3 FMO4 FMO5 FPGT FTCD G3BP1 G3BP2 G6PC1 GALK2 GATC GBA2 GCKR GLDC GMPPB GMPR GNPAT GPT GPX3 GSK3B GSTM4 GSTT1 GYS1 GYS2 HACD2 HACD3 HACD4 HAGH HK3 HUWE1 IKBKB IMPA2 INMT INPP5D ISCU KCMF1 KMO KYNU LBR LCAT LDAH LIPC LMF1 MBOAT7 MCEE MED23 MEPCE MGAT1 MGAT2 MGST1 MMP9 MSRB2 MT-ATP6 MT-CO1 MT-CO3 MTOR NAA15 NAA35 NAT10 NEK9 NUCKS1 OAS1 PAF1 PANK4 PARK7 PARP9 PCCA PCSK9 PEMT PGK2 PGM5 PHPT1 PIGG PIGK PIGO PIGT PIN1 PIN4 PLCB2 PLD1 POLDIP3 POP4 PPIC PPIF PPOX PPP1R12B PPP5C PPP6R1 PRKDC PRODH2 PRORP PSMD1 PSMD3 PSMD6 PSMD9 PTEN PTPRF PYGB RDH10 RIDA ROCK1 ROCK2 SACM1L SAP18 SC5D SELENOI SGPL1 SIK2 SPHK2 STT3A STT3B SULT2A1 SYNC SYNM TBXAS1 TECR THOP1 TIMM13 TIMM8B TIMM9 TMTC3 TOP2B TRIM21 TRIR TRMT11 TSTD1 UBA6 UBE2B UBE3B UFSP2 XRN1 ZMPSTE24
Column: CTM2-12-e546-s001.docx-5-Protein_Name
Caption: Quantitative PCR kit (Takara Bio, Inc.). The related primer sequences are shown in Table **S1**  SUPPORTING INFORMATION  Click here for additional data file

Genes (102): ABHD5 ADARB1 ADH1A ADH6 AGL ARIH2 AS3MT ASPG ATG7 ATP5PF ATP6V1F BLVRB BMP2K BST1 BUD23 CHIT1 COA5 COA6 COX5A COX5B COX7B COX7C CPN2 CYP21A2 DCTD DHX30 DNAJC19 DPEP1 DPYD DYRK4 EFL1 ERI1 EXD2 FGR FKBP7 G3BP2 G6PC1 G6PD GATC GCKR GMPR GPX3 GSPT2 GSTM1 GSTM4 GSTT1 HELZ2 HGD IFI30 INPP5D INPPL1 ISCU LCN2 LTN1 MCEE MGA MINK1 MMP16 MMP8 MMP9 MPRIP MSRB2 NCKAP1L NOP2 NUCKS1 OTUB1 OVCA2 P4HA2 PADI2 PADI4 PAM16 PARK7 PCSK9 PHPT1 PIN4 POLDIP3 POLR2G PPIC PPIF PPP1R12B PSMD9 PTGR1 PTPRF PTPRJ QPCT QSOX1 RBBP9 RPIA SAT2 SELENOO SERPINA10 SIRPA SKAP2 SRC SULT2B1 TIMM13 TIMP1 TRIR TRMT11 USP18 USP9Y ZNRF2
Column: CTM2-12-e546-s001.docx-6-Protein_Name
Caption: Quantitative PCR kit (Takara Bio, Inc.). The related primer sequences are shown in Table **S1**  SUPPORTING INFORMATION  Click here for additional data file

Paper: PMC9042797
